Paper: PMC10316631 (part 2 of 2)
Gene lists read by software from the paper's tables and supplementary files (Rummagene). Names were converted to human gene symbols, whatever the organism studied; row order is not kept.

Column: JCB_202207104_DataS3.xlsx-Sheet1-Unnamed_2
Caption: control. By LC-MS/MS, we found that CLPTM1L specifically precipitates with PIG-T (Table S2 and **Data S3**)  shows MS results of anti-FLAG Co-IP; PIG-T precipitates with CLPTM1L (summarized in Table S2)  Click here for additional data file
Genes (354): AAGAB, ABLIM1, ACTB, ACTC1, ACTN1, ACTN4, ACTR2, ACTR3, AHNAK, ALB, ALDOA, ALYREF, ANXA1, ANXA2, ANXA5, ARPC1A, ARPC1B, ARPC2, ARPC3, ARPC4-TTLL3, ARPC5L, ATP5F1A, ATP5F1B, ATP5F1C, BAG2, BCLAF1, BOLA2, CACYBP, CALM1, CALR, CANX, CAPNS1, CAPZA1, CAPZA2, CAPZB, CAST, CCT2, CCT3, CCT6A, CEP112, CFL1, CFL2, CGN, CLIC1, CLPTM1, CLPTM1L, CLTC, CORO1C, CPSF6, CTTN, DBN1, DDB1, DDOST, DDX1, DDX17, DDX3X, DDX5, DLD, DNAJA1, DNAJA2, DNAJA3, DNAJB11, DSP, DSTN, DUT, EEF1A1, EEF1A2, EEF1B2, EEF1D, EEF1G, EEF2, EIF3H, EIF5A, ELOB, ELOC, EMD, ENO1, ERH, ERLIN2, EZR, FASN, FAU, FBXO22, FHL2, FLII, FLNA, FUBP1, FUS, FXR2, G3BP1, G3BP2, GAPDH, GIGYF2, GLRX, GPI, GRN, GRPEL1, GRSF1, GSN, GSTP1, H1-2, H2AC12, H2AC4, H2BC11, H2BC12, H3-3B, H4C1, HMGB1, HNRNPA1, HNRNPA2B1, HNRNPC, HNRNPF, HNRNPH1, HNRNPK, HNRNPL, HNRNPM, HNRNPU, HRNR, HSD17B4, HSP90AA1, HSP90AB1, HSPA1B, HSPA1L, HSPA5, HSPA8, HSPA9, HSPB1, HSPD1, HSPE1, IGF2BP2, IGLL5, KHSRP, KLHL22, LARP1, LDHA, LDHB, LGALS1, LIMA1, LIMCH1, LMO7, LRRC59, LRRFIP2, LUC7L2, LZTS2, MATR3, MDH2, MPRIP, MT2A, MTG2, MYH14, MYH9, MYL12A, MYL6, MYL6B, MYO1B, MYO1C, MYO1E, MYO5A, MYO6, N4BP3, NAA50, NAP1L1, NONO, NPM1, NUCLEOLIN, NUDC, PABPC1, PABPC4, PARK7, PCBP1, PCMT1, PDCD5, PDIA3, PFN1, PGAM5, PGK1, PGRMC1, PHB1, PHB2, PIGT, PKM, PLEC, POR, POTEJ, PPIA, PPIB, PPP1CB, PPP1CC, PPP1R12A, PPP1R9A, PPP1R9B, PPP2CB, PRDX1, PRDX2, PRDX3, PRDX6, PRPF40A, PSMC4, PTMA, RACK1, RAI14, RAN, RCN2, RPL10, RPL10A, RPL11, RPL12, RPL13, RPL14, RPL15, RPL17, RPL18, RPL18A, RPL19, RPL21, RPL22L1, RPL23, RPL23A, RPL24, RPL26, RPL27, RPL27A, RPL28, RPL29, RPL3, RPL30, RPL31, RPL32, RPL34, RPL35, RPL35A, RPL36A, RPL36AL, RPL37, RPL37A, RPL38, RPL4, RPL5, RPL6, RPL7, RPL7A, RPL8, RPLP0, RPLP1, RPLP2, RPN1, RPN2, RPS10, RPS11, RPS12, RPS13, RPS14, RPS15, RPS16, RPS17, RPS18, RPS19, RPS2, RPS20, RPS21, RPS23, RPS24, RPS25, RPS26, RPS27A, RPS27L, RPS28, RPS29, RPS3, RPS3A, RPS4X, RPS6, RPS7, RPS8, RPS9, RPSA, RTRAF, RUVBL1, RUVBL2, S100A11, S100A6, SACK1H, SEC16A, SERBP1, SET, SF3B6, SFN, SFPQ, SH3BGRL3, SIPA1L1, SKP1, SNRPD1, SNRPD3, SNRPN, SPECC1L, SPTAN1, SPTBN1, SRRM1, SRRM2, SRSF1, SRSF2, SRSF3, SRSF4, SRSF6, SRSF7, SSBP1, ST13, STIP1, SVIL, SYNCRIP, TCOF1, THRAP3, TJP1, TJP2, TMOD3, TMX1, TOR1AIP1, TPD52, TPI1, TPM1, TPM3, TPM4, TRIM21, TRIP11, TUBA1A, TUBA1C, TUBA8, TUBB, TUBB4B, TUFM, TWF1, TXN, U2AF1, U2AF2, UAP1, UBA52, UBE2L3, UGT8, UPP1, UQCRC1, VAPA, VCP, VDAC1, XPNPEP3, XRCC5, XRCC6, YBX1, YBX3, YWHAB, YWHAE, YWHAQ, YWHAZ, ZNF598, ZYX

Column: JCB_202207104_DataS2.xlsx-proteinGroups-Gene_names
Caption: or KO-PI-PLC samples, respectively and analyzed the supernatants using LC-MS/MS (Fig. 5 A and **Data S2**)  shows MS results of PI-PLC experiment  Click here for additional data file
Genes (1776): AAMDC, AAMP, AARS1, AASDHPPT, ABCE1, ABCF1, ABCF2, ABHD10, ABRACL, ABRAXAS2, ACAT1, ACAT2, ACBD3, ACIN1, ACLY, ACO1, ACO2, ACOT7, ACP1, ACSL4, ACTB, ACTG1, ACTN1, ACTN4, ACTR1A, ACTR2, ACTR3, ADAR, ADD1, ADH5, ADI1, ADISSP, ADK, ADO, ADPRS, ADRM1, ADSL, ADSS2, AFDN, AGFG1, AGL, AHCTF1, AHCY, AHNAK, AHSA1, AIFM1, AIMP1, AIMP2, AK1, AK2, AKAP12, AKAP9, AKR1A1, AKR1B1, ALCAM, ALDH16A1, ALDH1A2, ALDH6A1, ALDH7A1, ALDH9A1, ALDOA, ALDOC, ALKBH5, ALYREF, ANK3, ANP32A, ANP32B, ANP32E, ANXA1, ANXA11, ANXA4, ANXA5, ANXA6, ANXA7, AOC1, AP1B1, AP1G1, AP1M1, AP3D1, AP3S1, APEH, APEX1, API5, APP, APPL1, APRT, ARCN1, ARF4, ARF5, ARFGAP2, ARFIP2, ARHGAP32, ARHGDIA, ARID3C, ARIH2, ARK2N, ARL3, ARPC1A, ARPC1B, ARPC2, ARPC3, ARPC5, ARSF, ASMTL, ASNS, ATG3, ATIC, ATOX1, ATP1A1, ATP1B3, ATP5F1A, ATP5F1B, ATP5IF1, ATP6V1A, ATP6V1B2, ATP6V1C1, ATP6V1G1, ATP6V1H, ATP8B4, ATXN10, ATXN2, ATXN2L, B2M, BABAM1, BABAM2, BAG2, BAG3, BAG4, BAIAP2L1, BANK1, BAX, BAZ1B, BCAM, BCAP31, BCAS2, BCAT1, BCCIP, BCLAF1, BDH2, BID, BLMH, BLOC1S2, BLVRA, BLVRB, BMS1, BOP1, BPNT1, BPTF, BRCC3, BRD2, BRIX1, BSG, BTF3, BUB3, BUD31, BYSL, BZW1, BZW2, C19orf53, C19orf84, C1D, C1QBP, C1orf35, C1orf52, C8orf33, C9orf78, CA2, CAB39, CACHD1, CACYBP, CAD, CADM1, CADM4, CALD1, CALR, CALU, CAND1, CAP1, CAPN2, CAPNS1, CAPRIN1, CAPZA1, CAPZB, CARHSP1, CARM1, CARS1, CAST, CAT, CBR1, CBS, CBX1, CBX3, CBX5, CCAR1, CCAR2, CCDC12, CCDC124, CCDC177, CCDC25, CCDC43, CCDC50, CCDC6, CCDC8, CCDC80, CCDC86, CCT2, CCT3, CCT4, CCT5, CCT6A, CCT7, CCT8, CD109, CD276, CD2AP, CD2BP2, CD320, CD46, CD55, CD58, CD59, CD9, CD99, CDC37, CDC42, CDC5L, CDH12, CDK4, CDK6, CDK9, CDKN2A, CDON, CDV3, CEP112, CEP295, CEP41, CFAP221, CFAP298, CFDP1, CFL1, CFL2, CHAF1A, CHAF1B, CHD4, CHMP1A, CHMP2B, CHMP4A, CHMP4B, CHORDC1, CHTOP, CIAO1, CIAO2B, CIAPIN1, CIRBP, CIZ1, CKAP2, CKAP5, CKB, CLCC1, CLIC1, CLIC4, CLIP1, CLNS1A, CLTA, CLTB, CLTC, CLUH, CMBL, CMPK1, CNBP, CNDP2, CNN2, CNN3, CNOT9, CNPY2, CNTFR, COA4, COA7, COASY, COPA, COPB1, COPB2, COPG1, COPRS, COPS2, COPS3, COPS4, COPS5, COPS6, COPS7A, COPS7B, COPS8, COPZ1, CORO1B, CORO1C, COTL1, COX17, COX4I1, COX6B1, CPM, CPNE1, CPNE3, CPOX, CPSF6, CPSF7, CRABP2, CRK, CRKL, CRLF3, CROCC, CRYZ, CRYZL1, CS, CSDE1, CSE1L, CSNK1A1, CSNK1E, CSNK2A2, CSPG4, CSRP2, CSTB, CSTF1, CSTF3, CTH, CTPS1, CTSC, CTTN, CUL1, CUL2, CUL3, CUL4A, CUL4B, CUL5, CUTA, CUTC, CWC15, CXorf38, CYCS, CYRIB, DAAM1, DAG1, DARS1, DAZAP1, DBI, DBN1, DBNL, DBR1, DCAF8, DCPH1, DCPS, DCTD, DCTN1, DCTN2, DCTN3, DCTN4, DCTN6, DCTPP1, DCXR, DDAH1, DDB1, DDI2, DDRGK1, DDX1, DDX10, DDX17, DDX19A, DDX19B, DDX21, DDX23, DDX24, DDX39A, DDX39B, DDX42, DDX46, DDX5, DDX54, DDX6, DEK, DENND2A, DENR, DFFA, DHX15, DHX29, DHX9, DIDO1, DIP2B, DIS3, DIXDC1, DKC1, DLD, DLST, DMAP1, DNAH2, DNAH3, DNAH9, DNAJA1, DNAJA2, DNAJB1, DNAJC2, DNAJC7, DNAJC8, DNAJC9, DNM1L, DNMT1, DNPH1, DNTTIP2, DPCD, DPP3, DPP9, DPY30, DPYSL2, DPYSL5, DRAP1, DRG1, DSG2, DSTN, DSTYK, DTD1, DTNBP1, DTYMK, DUSP3, DUT, DYNC1H1, DYNC1I2, DYNC1LI1, DYNC1LI2, EBNA1BP2, ECH1, ECHDC1, ECHS1, EDC3, EDF1, EEF1A2, EEF1B2, EEF1D, EEF1G, EEF2, EFCAB3, EFHD1, EFNA5, EFNB1, EFNB2, EFTUD2, EGLN1, EHD4, EIF1AD, EIF2B1, EIF2B2, EIF2S1, EIF2S2, EIF3A, EIF3B, EIF3D, EIF3E, EIF3F, EIF3G, EIF3I, EIF3J, EIF3K, EIF3L, EIF3M, EIF4A1, EIF4A2, EIF4A3, EIF4B, EIF4E, EIF4EBP1, EIF4EBP2, EIF4G1, EIF4G2, EIF4H, EIF5, EIF5B, EIF6, ELAC2, ELAVL1, ELOB, ELOC, EMD, EMG1, EML4, ENAH, ENO1, ENOPH1, ENSA, ENY2, EPB41, EPB41L2, EPB41L3, EPHA7, EPHB2, EPHB4, EPHB6, EPRS1, ERH, ERO1A, ERP29, ERP44, ESD, ESF1, ETF1, ETFA, ETFB, EWSR1, EXOSC1, EXOSC2, EXOSC3, EXOSC4, EXOSC5, EXOSC6, EXOSC7, EXOSC8, EXOSC9, EZR, FABP5, FAF1, FAF2, FAH, FAM120A, FAM81B, FARSA, FARSB, FASN, FAU, FBL, FBXO22, FDPS, FEN1, FERMT2, FH, FHL1, FIS1, FKBP1A, FKBP3, FKBP4, FKBP5, FLII, FLNA, FLNB, FLNC, FMR1, FN1, FN3KRP, FNTA, FOXN2, FSCN1, FTO, FUBP1, FUBP3, FUS, FXN, FXR2, G3BP1, G3BP2, G6PD, GAA, GABARAPL2, GALK1, GAN, GANAB, GAPDH, GAPVD1, GAR1, GART, GAS1, GATAD2A, GATAD2B, GBF1, GCN1, GCSH, GDI1, GDI2, GEMIN4, GEMIN5, GET3, GGCT, GIGYF2, GINS1, GINS3, GINS4, GIPC1, GLMN, GLO1, GLOD4, GLRX3, GLUL, GMFB, GMNN, GMPPA, GMPPB, GMPS, GNB1, GNB2, GNB4, GNG12, GNG5, GNPDA1, GNPNAT1, GORASP2, GOT1, GOT2, GPALPP1, GPC1, GPC4, GPC6, GPD1L, GPHN, GPI, GPKOW, GPN1, GPS1, GRB2, GRHPR, GRPEL1, GSR, GSS, GSTM2, GSTM3, GSTO1, GSTP1, GTF2A2, GTF2F1, GTF2F2, GTF2I, GYS2, H1-0, H1-2, H1-3, H1-4, H4C1, HABP4, HADH, HARS1, HAT1, HCFC1, HDAC2, HDDC2, HDGF, HDGFL2, HDLBP, HEBP1, HEBP2, HECTD1, HECTD3, HELLS, HERC1, HEXIM1, HGS, HIBADH, HINT1, HK1, HK2, HLA-A, HMBS, HMGA1, HMGA2, HMGB2, HMGB3, HMGCS1, HMGN1, HMGN2, HMGN3, HMGN4, HMOX2, HNRNPA0, HNRNPA2B1, HNRNPA3, HNRNPAB, HNRNPC, HNRNPD, HNRNPDL, HNRNPF, HNRNPH1, HNRNPH2, HNRNPH3, HNRNPK, HNRNPL, HNRNPM, HNRNPR, HNRNPU, HNRNPUL1, HOOK1, HP1BP3, HPRT1, HSD17B10, HSD17B4, HSD17B7, HSF2, HSP90AA1, HSP90AB1, HSP90B1, HSPA14, HSPA1A, HSPA1L, HSPA4, HSPA4L, HSPA5, HSPA6, HSPA8, HSPA9, HSPB1, HSPBP1, HSPD1, HSPE1, HSPH1, HTATSF1, HUWE1, HYPK, IARS1, IDE, IDH1, IDH3A, IDI1, IGBP1, IGF2BP1, IGF2BP2, IGF2BP3, IGF2R, IGSF8, IK, ILF2, ILF3, IMPA1, IMPDH2, INCENP, INIP, INO80, IPO4, IPO5, IPO7, IPO9, IQGAP1, IRF2BP2, IRGQ, IRS4, IST1, ITGA1, ITGB1, ITPA, JMJD1C, JPT1, JUP, KARS1, KAT7, KATNAL2, KATNB1, KDM5A, KHDC4, KHSRP, KIAA1143, KIF5B, KIFBP, KLC1, KLRG2, KMT2A, KPNA1, KPNA2, KPNA3, KPNA4, KPNB1, KRI1, KRR1, KRT1, KRT13, KRT6B, KRT9, KTN1, LACTB2, LAGE3, LAMA5, LAMC1, LANCL1, LANCL2, LAP3, LARP1, LARP4, LARP4B, LARS1, LASP1, LDHA, LDHB, LETM1, LGALS1, LIN28B, LIN7C, LMNA, LMNB1, LMNB2, LRBA, LRPPRC, LRRC14, LRRC40, LRRC47, LRRC59, LRRC7, LRRFIP1, LSM12, LSM2, LSM3, LSM5, LSM6, LSM8, LTA4H, LTV1, LUC7L, LUC7L2, LUC7L3, LYAR, LYPLA1, LZTS1, MACF1, MACROH2A1, MAGED1, MAGED2, MANF, MAP1B, MAP2K1, MAP2K2, MAP4, MAP7D1, MAPK1, MAPK3, MAPRE1, MARCKS, MARCKSL1, MARK2, MAT2A, MAT2B, MATR3, MAX, MAZ, MBNL1, MCAM, MCM2, MCM3, MCM4, MCM5, MCM6, MCM7, MCMBP, MCRIP2, MCTS1, MDC1, MDH1, MDH2, MDK, ME1, MECP2, MED15, MELTF, MEPCE, METAP1, METAP2, METTL1, MFAP1, MIER1, MIF, MIX23, MKI67, MLF2, MLYCD, MMS19, MORF4L1, MOXD1, MPHOSPH10, MPI, MPST, MRI1, MRPL12, MSN, MTA2, MTAP, MTDH, MTHFD1, MTPN, MTREX, MYBBP1A, MYCBP, MYDGF, MYG1, MYH10, MYH3, MYH9, MYO9A, NAA10, NAA15, NAA25, NAA50, NACA, NACAD, NAE1, NAMPT, NANS, NAP1L1, NAP1L4, NAPA, NARS1, NASP, NAT10, NCAPH, NCBP2, NCBP3, NCKAP1, NCOA7, NDUFS6, NECTIN3, NEK1, NEK3, NELFB, NEO1, NHERF1, NHP2, NIFK, NIT1, NIT2, NKD1, NKRF, NLE1, NME1, NMT1, NOC2L, NOC3L, NOL7, NOLC1, NONO, NOP14, NOP2, NOP53, NOP56, NOP58, NOTCH1, NOTCH2, NPAT, NPEPPS, NPLOC4, NPM1, NPM3, NR2C2AP, NRAP, NRCAM, NRDC, NRGN, NRP1, NSF, NSFL1C, NSUN2, NT5DC1, NTMT1, NTPCR, NUCB1, NUCKS1, NUCLEOLIN, NUDC, NUDCD1, NUDT1, NUDT15, NUDT2, NUDT21, NUDT5, NUFIP2, NUMA1, NUP153, NUP214, NUP50, NUP88, NUP93, NUP98, NUSAP1, NUTF2, NVL, NXN, OAT, OGT, OLA1, OSBP, OTUB1, OTUD6B, OXSR1, P4HB, PA2G4, PABPC1, PABPC4, PABPN1, PACSIN2, PACSIN3, PAFAH1B1, PAFAH1B2, PAFAH1B3, PAICS, PAIP1, PAK2, PAK4, PAPSS1, PARK7, PARP1, PAWR, PBDC1, PCBD1, PCBP1, PCBP3, PCDH7, PCDH9, PCLAF, PCM1, PCMT1, PCNA, PCNP, PCYT2, PDAP1, PDCD5, PDCD6IP, PDCL3, PDE12, PDE8A, PDHB, PDIA3, PDIA4, PDIA6, PDLIM1, PDLIM5, PDS5A, PDXK, PDXP, PEA15, PEBP1, PEF1, PELO, PEPD, PES1, PEX14, PFAS, PFDN1, PFDN2, PFDN4, PFDN5, PFDN6, PFKM, PFN1, PFN2, PGAM1, PGD, PGK1, PGLS, PGM1, PGM2, PGM3, PGP, PGRMC1, PHAX, PHB2, PHF21A, PHF5A, PHF6, PHF8, PHGDH, PHPT1, PICALM, PIN4, PINX1, PITPNB, PKM, PKN2, PLAA, PLEC, PLIN3, PLPBP, PLRG1, PLS1, PLS3, PM20D2, PMM2, PNN, PNO1, PNP, POGZ, POLD3, POLE4, POLR2E, POLR2H, POLR3C, POP1, PPA1, PPAN, PPAT, PPHLN1, PPIA, PPIB, PPID, PPIF, PPIH, PPIL1, PPIL4, PPM1F, PPM1G, PPME1, PPP1CA, PPP1CB, PPP1R12A, PPP1R15B, PPP1R7, PPP1R8, PPP2CB, PPP2R1A, PPP2R2A, PPP4C, PPP5C, PPP6C, PPP6R3, PQBP1, PRCC, PRDX1, PRDX2, PRDX3, PRDX4, PRDX5, PRDX6, PREP, PRKAR1A, PRKAR2A, PRKCSH, PRKDC, PRMT1, PRMT5, PRNP, PROCR, PRPF19, PRPF3, PRPF31, PRPF38B, PRPF4, PRPF40A, PRPF6, PRPF8, PRPS1, PRPSAP2, PRRC2A, PRRC2C, PSAP, PSAT1, PSIP1, PSMA1, PSMA2, PSMA3, PSMA4, PSMA5, PSMA6, PSMA7, PSMB1, PSMB2, PSMB3, PSMB4, PSMB5, PSMB6, PSMB7, PSMC1, PSMC2, PSMC3, PSMC4, PSMC5, PSMC6, PSMD1, PSMD10, PSMD11, PSMD12, PSMD13, PSMD14, PSMD2, PSMD3, PSMD4, PSMD6, PSMD7, PSMD8, PSMD9, PSME1, PSME2, PSME3, PSME4, PSMG1, PSPC1, PSPH, PTBP1, PTGES3, PTGFRN, PTK7, PTMA, PTMS, PTPN11, PTPRF, PTPRS, PUF60, PURA, PURB, PUS1, PUS7, PVR, PYCR3, PYGB, PYGL, PYM1, QDPR, QNG1, QPRT, QTRT1, RAB11FIP1, RAB1A, RAB21, RAB2A, RAB35, RAB7A, RAB8A, RABGGTA, RABGGTB, RACK1, RAD23A, RAD23B, RAE1, RALY, RAN, RANBP1, RANBP2, RANGAP1, RAP1GDS1, RARS1, RAVER1, RBBP4, RBBP5, RBBP6, RBBP7, RBM12, RBM14, RBM15, RBM17, RBM25, RBM28, RBM3, RBM39, RBM42, RBM8A, RBX1, RCC1, RCC2, RCN1, RDX, REEP5, REPS1, REXO2, RFC3, RFC4, RFTN1, RGS10, RIDA, RIF1, RIOX2, RNF114, RNF168, RNF2, RNH1, RNPEP, RO60, ROBO1, ROCK2, RPA1, RPA2, RPA3, RPAP3, RPL10, RPL10A, RPL11, RPL12, RPL13, RPL14, RPL15, RPL17, RPL18, RPL18A, RPL19, RPL21, RPL22, RPL22L1, RPL23, RPL23A, RPL24, RPL26L1, RPL27, RPL27A, RPL28, RPL29, RPL3, RPL30, RPL31, RPL32, RPL34, RPL35, RPL35A, RPL36, RPL36AL, RPL37, RPL37A, RPL38, RPL4, RPL5, RPL6, RPL7, RPL7A, RPL8, RPL9, RPLP1, RPLP2, RPP30, RPRD1B, RPS11, RPS12, RPS13, RPS14, RPS15, RPS15A, RPS16, RPS17, RPS18, RPS19, RPS2, RPS20, RPS21, RPS23, RPS24, RPS25, RPS27, RPS27A, RPS28, RPS29, RPS3, RPS3A, RPS4X, RPS5, RPS6, RPS7, RPS8, RPS9, RPSA, RPUSD2, RRAS2, RRBP1, RRM1, RRM2, RRP1, RRP12, RRP15, RRP1B, RRP9, RRS1, RSL1D1, RSU1, RTCB, RTF2, RTN4RL2, RTRAF, RUVBL1, RUVBL2, S100A10, S100A11, S100A13, SAAL1, SAE1, SAFB, SAFB2, SAMHD1, SARNP, SART1, SART3, SBDS, SCAF11, SCAF4, SCAMP3, SCARF2, SCFD1, SCLY, SCML2, SCP2, SCRIB, SCRN1, SCRN3, SDAD1, SDC1, SDCBP, SDE2, SEC13, SEC22B, SEC23A, SEC23B, SEC23IP, SEC24B, SEC24C, SEC31A, SEC61B, SEH1L, SEMA6A, SEPHS1, SEPTIN11, SEPTIN6, SEPTIN9, SERBP1, SERF2, SERPINB6, SERPINH1, SETD3, SETDB1, SF1, SF3A1, SF3A2, SF3A3, SF3B1, SF3B2, SF3B3, SF3B4, SF3B5, SF3B6, SFN, SFPQ, SGTA, SH3BGRL, SH3BGRL3, SH3GL1, SHMT1, SHMT2, SHPK, SHTN1, SKP1, SLC12A2, SLC16A1, SLC1A5, SLC26A8, SLC39A10, SLC39A14, SLC39A6, SLC3A2, SLC4A1AP, SLC7A1, SLC7A5, SLIT2, SLK, SLTM, SMARCA4, SMARCA5, SMARCC1, SMARCC2, SMARCE1, SMC1A, SMC3, SMC4, SMN1, SMPDL3B, SMU1, SNCA, SND1, SNRNP200, SNRNP40, SNRNP70, SNRPA, SNRPA1, SNRPB2, SNRPC, SNRPD1, SNRPD2, SNRPD3, SNRPE, SNRPF, SNU13, SNW1, SNX1, SNX12, SNX18, SNX2, SNX27, SNX3, SNX33, SNX5, SNX6, SOD1, SORD, SPAG9, SPART, SPMIP2, SPOUT1, SPTAN1, SPTBN1, SPTBN5, SQSTM1, SRI, SRM, SRP14, SRP19, SRP54, SRP68, SRP72, SRP9, SRPK3, SRRM1, SRRM2, SRRT, SRSF1, SRSF3, SRSF4, SRSF6, SRSF7, SRSF9, SRXN1, SSB, SSBP1, SSNA1, SSRP1, SSU72, SSX7, STARD13, STEEP1, STIP1, STK10, STMN1, STMN2, STRAP, STRN3, STUB1, STX7, SUB1, SUCLG2, SUGT1, SUMO1, SUMO2, SUMO3, SUMO4, SUPT16H, SUPT4H1, SUPT5H, SUPT6H, SURF6, SUSD5, SWAP70, SYAP1, SYCE2, SYCP3, SYMPK, SYNCRIP, SYNE1, TACC3, TAF15, TAF8, TAGLN2, TALDO1, TARDBP, TARS1, TBC1D10B, TBC1D13, TBC1D4, TBCA, TBCB, TCEA1, TCEAL4, TCERG1, TCOF1, TCP1, TDRD6, TERF2, TERF2IP, TES, TESK2, TEX264, TFG, TFRC, THOC6, THOP1, THRAP3, THUMPD1, THUMPD3, THYN1, TIA1, TIAL1, TIMCC, TIMM13, TIMM8A, TIMM8B, TIPIN, TIPRL, TJP2, TKFC, TKT, TLN1, TLR9, TMA7, TMEM132A, TMPO, TMSB10, TMX1, TOMM34, TOMM70, TOP1, TOP2A, TOR1AIP1, TPD52, TPD52L2, TPI1, TPM1, TPM3, TPM4, TPP2, TPR, TPT1, TPX2, TRA2A, TRA2B, TRAFD1, TRAP1, TRAPPC3, TRIM28, TRIM4, TRIP10, TRIP12, TRIR, TRMT1, TRMT10A, TRMT112, TRMT6, TSN, TSR1, TSR2, TTC1, TTC38, TTC4, TTLL12, TUBB, TUBB4A, TUBB4B, TWF1, TWF2, TXLNA, TXN, TXNDC17, TXNDC5, TXNL1, TXNL4A, U2AF1, U2AF2, U2SURP, UAP1, UBA1, UBA2, UBA3, UBA5, UBA6, UBAP2, UBAP2L, UBE2A, UBE2C, UBE2D3, UBE2E1, UBE2E2, UBE2I, UBE2K, UBE2L3, UBE2M, UBE2O, UBE2S, UBE2T, UBE2V1, UBE2V2, UBE2Z, UBE3A, UBE4A, UBL4A, UBL5, UBQLN2, UBR4, UBTF, UBXN7, UCHL1, UCHL3, UCP3, UFC1, UFD1, UGDH, UGP2, UIMC1, ULBP3, UMPS, UNC45A, UPF1, UPF3B, UPP1, UQCRC1, UQCRH, UROD, USO1, USP14, USP36, USP39, USP5, USP7, USP9X, UTP14A, UTP18, UTP3, VAPB, VARS1, VASP, VAT1, VBP1, VCL, VCP, VIM, VPS26A, VPS29, VPS35, VTA1, WARS1, WBP1, WBP11, WBP2, WDHD1, WDR1, WDR12, WDR18, WDR33, WDR4, WDR43, WDR44, WDR48, WDR5, WDR70, WDR77, WDR81, WDR82, WDR87, WSCD2, WTAP, WWTR1, XPNPEP1, XPO1, XPO5, XPO7, XRCC5, XRCC6, XRN2, XYLB, YARS1, YBX1, YBX3, YKT6, YLPM1, YTHDC1, YTHDF2, YWHAB, YWHAE, YWHAG, YWHAH, YWHAQ, YWHAZ, ZBTB44, ZC3H11A, ZC3H13, ZC3H14, ZC3H15, ZC3HAV1, ZFP91, ZFR, ZMAT2, ZNF428, ZNF503, ZNF598, ZNF622, ZNF638, ZNF703, ZNF706, ZNF729, ZNF830, ZNRD2, ZPR1, ZRANB2, ZYX
